Paper: PMC12687312
Gene lists read by software from the paper's tables and supplementary files (Rummagene). Names were converted to human gene symbols, whatever the organism studied; row order is not kept.

Column: pr5c00740_si_003.xlsx-Total_Quantified_3_976-Unnamed_1
Genes (2174): A1BG AAAS AAK1 AAMDC AAMP AASS ABCA8 ABCB6 ABCB7 ABCC3 ABCD1 ABCD2 ABCD3 ABCE1 ABCF1 ABCF2 ABCF3 ABHD5 ABI1 ABI3 ABR ACAA1 ACACA ACAD8 ACAD9 ACADM ACADS ACAP2 ACAT1 ACBD3 ACBD5 ACLY ACOT1 ACOT7 ACOT8 ACOT9 ACOX1 ACOX2 ACSF2 ACSF3 ACSL1 ACSL3 ACSL4 ACSS2 ACSS3 ACTB ACTN1 ACTN4 ACY1 ACYP1 ACYP2 ADA ADAR ADD1 ADH1B ADH5 ADIRF ADK ADNP ADPGK ADPRS ADRM1 AEBP1 AGFG1 AGFG2 AGK AGL AGO1 AGO3 AGPS AGRN AGTRAP AHCY AHSA1 AHSG AIDA AIF1 AIFM1 AIMP1 AIMP2 AIP AKAP9 AKT1 ALCAM ALDH18A1 ALDH2 ALDH5A1 ALDOA ALDOC ALG1 ALG12 ALG13 ALG2 ALG5 ALYREF AMACR AMBP AMFR AMPD2 AMPD3 ANK1 ANK2 ANO6 ANXA1 ANXA11 ANXA2 ANXA3 ANXA4 ANXA5 ANXA6 ANXA7 AOC3 AP1B1 AP1G1 AP1M1 AP1S1 AP1S2 AP2A1 AP2A2 AP2B1 AP2M1 AP2S1 AP3B1 AP3D1 AP3M1 AP3S1 AP3S2 APEH APEX1 API5 APMAP APOA1 APOA2 APOA4 APOB APOBEC3H APOC2 APOC3 APOD APOE APOH APOL2 APOM APOO AQP1 AQR ARAF ARAP1 ARCN1 ARF1 ARF4 ARF5 ARF6 ARFGEF1 ARFGEF2 ARL1 ARL15 ARL2 ARL3 ARL6IP5 ARL8A ARL8B ARMC1 ARMC6 ARPC2 ARPC3 ARPC4 ARPC5 ARPIN ARRB1 ARSA ARSB AS3MT ASAH1 ASCC2 ASCC3 ASPG ASPH ASPN ATAD1 ATG3 ATG7 ATL1 ATM ATOX1 ATP5ME ATP5MG ATP5PD ATP5PF ATP5PO ATP6V0A1 ATP6V1D ATXN10 ATXN2 AUP1 AZGP1 B3GALT4 BAD BAG2 BAG3 BAG5 BAG6 BAK1 BANF1 BASP1 BAX BAZ1B BCAM BCAP29 BCAP31 BCAS3 BCAT2 BCCIP BDH1 BDH2 BEX3 BID BIN1 BLVRB BNIP1 BOLA1 BOLA2 BOP1 BPHL BPNT1 BPNT2 BRAT1 BRCC3 BRD4 BRK1 BROX BST2 BTAF1 BTF3 BUB3 BUD31 C1QA C1QB C1QBP C1QC C1QL1 C1R C1S C2 C2CD2 C4BPA C4BPB C6orf58 CAB39 CADM1 CALB2 CALD1 CALM1 CALR CALU CAND1 CAP1 CAP2 CAPG CAPZB CARF CARM1 CASP1 CASP3 CASP6 CASP7 CAV1 CBR1 CBR4 CBX1 CBX3 CBX5 CCAR1 CCAR2 CCDC51 CCDC6 CCDC8 CCN3 CCN6 CCS CCT6A CD14 CD151 CD276 CD2AP CD38 CD44 CD47 CD55 CD59 CD5L CD63 CD9 CD93 CD99 CDC23 CDC37 CDC42 CDC42BPB CDC42EP4 CDC5L CDC73 CDH11 CDIPT CDK4 CDK9 CDS2 CDV3 CEBPB CELF1 CENPU CENPV CERS2 CERT1 CETN2 CFB CFDP1 CFHR1 CHD4 CHERP CHID1 CHMP3 CHMP5 CHMP7 CHP1 CIAO1 CIAO2A CIAO2B CIRBP CISD1 CISD2 CISD3 CKAP4 CKAP5 CLCC1 CLCN7 CLIC1 CLIC2 CLIC4 CLINT1 CLIP1 CLN5 CLPB CLPP CLPX CLU CLYBL CMBL CMTR1 CNBP CNDP2 CNN1 CNN2 CNN3 CNOT1 CNOT9 CNP CNPY2 CNPY3 CNPY4 COA3 COA4 COA5 COA6 COA7 COASY COG1 COG2 COG3 COG4 COG5 COG6 COG7 COG8 COMT COPA COPB1 COPB2 COPE COPG1 COPG2 COPS4 COPS5 COPS6 COPS7A COPS8 COPZ1 COQ3 COQ5 COQ6 COQ7 COQ8A COQ9 CORO7 COTL1 COX11 COX18 COX19 COX20 COX5A COX5B COX6C COX7B COX7C CPN2 CPNE1 CPNE2 CPNE3 CPSF1 CPSF2 CPSF3 CPSF6 CPSF7 CPT1A CPT1C CPT2 CPVL CREB1 CRIP1 CRIP2 CRK CRKL CROCC CRTAP CRY1 CRYAB CRYL1 CSDC2 CSDE1 CSE1L CSK CSN2 CSN3 CSNK2B CSRP1 CSRP2 CSTA CSTF1 CSTF2 CSTF3 CTBP1 CTBP2 CTR9 CTSA CTSG CUL1 CUL2 CUL3 CUL4A CUL4B CUL5 CUL7 CUTA CUTC CWC15 CYB5A CYB5B CYBC1 CYCS CYP21A2 CYRIB CZIB DAB2 DAD1 DAG1 DBNL DBR1 DCAF1 DCAF8 DCAKD DCD DCN DCPH1 DCPS DCTD DCTN1 DCTN2 DCTN3 DCTN4 DCTN5 DCUN1D1 DCXR DDAH1 DDAH2 DDB1 DDB2 DDI2 DDOST DDR2 DDX1 DDX17 DDX18 DDX21 DDX23 DDX27 DDX3X DDX41 DDX42 DDX46 DDX47 DDX5 DDX50 DDX54 DDX6 DECR1 DECR2 DEK DENR DERA DERL1 DFFA DGAT1 DHCR7 DHRS1 DHRS4 DHRS7 DHX15 DHX16 DHX29 DHX30 DHX36 DHX9 DIP2B DKC1 DLD DLG1 DLK1 DMAC2L DMD DNA2 DNAJC19 DNM1L DNM2 DNPEP DNPH1 DOCK2 DOCK8 DPEP1 DPM1 DPM3 DPP3 DPP4 DPP7 DRG1 DRG2 DTD1 DTNA DTX3L DUS3L DUT DYSF EBNA1BP2 EBP ECE1 ECH1 ECI1 ECI2 ECM1 ECPAS ECSIT EDC4 EDF1 EEA1 EEF1A1 EEF1B2 EEF1D EEF1G EEF2 EEFSEC EFEMP1 EFEMP2 EFHD2 EFL1 EFR3A EGFR EGLN1 EHD1 EHD2 EHD3 EHD4 EI24 EIF1 EIF2A EIF3A EIF3B EIF3C EIF3D EIF3E EIF3F EIF3G EIF3H EIF3I EIF3J EIF3K EIF3L EIF3M EIPR1 ELAVL1 ELMO2 ELOB ELOC ELP1 ELP2 ELP3 EMC1 EMC10 EMC2 EMC6 EMC7 EMD EMID1 ENAH ENPP1 EPB41 EPB42 EPDR1 EPN1 EPS15 ERAP1 ERAP2 ERG28 ERH ERI3 ERMP1 ERO1A ERP29 ERP44 ERVMER34-1 ESYT1 ESYT2 ETFA ETFB ETHE1 EVL EWSR1 EXOC1 EXOC2 EXOC3 EXOC4 EXOC5 EXOC7 EXOC8 EXOG F11R F13A1 FABP4 FABP5 FABP6 FADS1 FADS2 FAF1 FAF2 FAHD1 FAM3C FARP1 FAS FBLN1 FBLN2 FBLN5 FBN1 FBN2 FBXL8 FBXO22 FBXO7 FCGBP FCHO2 FCN3 FCSK FDPS FDX1 FDX2 FEN1 FERMT3 FHL1 FHL2 FHL3 FHOD1 FKBP2 FKBP3 FKBP4 FKBP5 FKBP7 FKBP8 FKBP9 FLII FLNA FLNB FLNC FLOT1 FLOT2 FMC1 FMNL1 FMNL2 FMO1 FMO3 FN1 FN3K FNTA FNTB FOCAD FOLR2 FOXK1 FSCN1 FSTL1 FTO FUBP1 FUBP3 FUS FXR1 FXR2 FYCO1 FYTTD1 G3BP1 G3BP2 G6PD GAA GAK GALK1 GALK2 GALM GALNS GALT GAMT GANAB GAR1 GATM GBA1 GBF1 GBP1 GBP2 GCC1 GCC2 GCDH GCHFR GCN1 GCSH GDAP1 GDE1 GET3 GFM1 GFPT1 GGA2 GGACT GGCT GGH GGT5 GHDC GHITM GIPC1 GIPC2 GIT1 GIT2 GLIPR2 GLOD4 GLRX3 GLRX5 GLYR1 GMDS GMFB GMPPA GMPPB GMPR GMPR2 GNA11 GNA13 GNAI1 GNAI2 GNAI3 GNAO1 GNAQ GNAS GNB1 GNL1 GNL3 GNS GOLM1 GON7 GOPC GOSR2 GPC1 GPD1L GPD2 GPHN GPKOW GPNMB GPT GPX1 GPX3 GPX4 GRB2 GRHPR GRN GRSF1 GRWD1 GSDMD GSDME GSK3B GSTA1 GSTA4 GSTK1 GSTM1 GSTM2 GSTM3 GSTO1 GSTP1 GSTT1 GSTZ1 GSX1 GTF2I GYS1 H1-0 H1-10 H2AZ2 HABP2 HACD3 HACL2 HADHA HADHB HAGH HARS1 HAX1 HBB HBD HBG2 HBS1L HCCS HCFC1 HCLS1 HDAC1 HDAC2 HDAC6 HDDC2 HDDC3 HDGF HDHD2 HDHD3 HDHD5 HEBP1 HEBP2 HERC4 HEXA HEXB HGH1 HGS HGSNAT HIBCH HINT1 HINT2 HINT3 HIP1 HIP1R HK1 HK3 HLA-A HLA-B HLA-DPA1 HLA-DPB1 HLA-DRB3 HM13 HMGB1 HMGB2 HMGCL HMGN1 HMGN2 HMGN4 HMOX2 HNMT HNRNPC HNRNPD HNRNPF HNRNPK HNRNPL HNRNPM HNRNPR HNRNPU HOOK3 HPRT1 HRG HSBP1 HSCB HSD17B10 HSDL1 HSDL2 HSPA9 HSPB1 HSPB6 HTRA2 HTT HUWE1 HVCN1 HYOU1 HYPK IAH1 ICAM1 IDE IDH3A IDH3B IDH3G IDUA IFI30 IFIT1 IFIT3 IFT27 IGBP1 IGF2 IGF2R IGFBP5 IGLL5 IKBIP IKBKB IKBKG ILF2 ILF3 ILK ILKAP IMPA1 INF2 INHBE INPPL1 INSR INTS12 IPO4 IPO5 IPO7 IPO8 IPO9 IRAK4 IREB2 IRF3 IRF9 IRGQ IRS2 ISCA1 ISCA2 ISCU ISG15 ISOC1 ISOC2 IST1 ISYNA1 ITCH ITGAM ITIH1 ITIH2 ITIH3 ITIH4 ITPA ITPR1 ITPR2 ITPR3 ITSN1 IVD JAM3 JCHAIN KANK2 KANK3 KDM1A KDSR KGD4 KHSRP KIAA1217 KIF1B KIF2A KIF5B KIF5C KIF7 KIFAP3 KIFBP KLC1 KLC2 KLC4 KLHL4 KLKB1 KNG1 KPNB1 KPRP KRR1 KRT8 KTN1 KYAT3 LACTB LAMA2 LAMA4 LAMA5 LAMB1 LAMB2 LAMC1 LAMC3 LAMP1 LAMP2 LARP1 LARP7 LASP1 LBP LBR LCMT1 LDAH LDHA LDHB LEMD2 LETM1 LGMN LHPP LIAS LIMA1 LIMD1 LIMS1 LIMS3 LIN7C LMAN1 LMAN2 LMCD1 LMF2 LMNA LMNB1 LMNB2 LMOD1 LPP LRBA LRCH4 LRMDA LRP1 LSAMP LSM3 LSM4 LSM6 LSM7 LSM8 LSP1 LSS LTBP1 LTBP2 LTBP4 LUC7L LUM LUZP1 LXN LYN LYRM1 LYRM4 LYRM7 LYVE1 LZIC MACF1 MAGT1 MAIP1 MANBA MANF MAP1B MAP1S MAP2 MAP4 MAPK1 MARK3 MAT2B MATN2 MATR3 MAVS MAX MBNL1 MBOAT7 MCAM MCAT MCCC1 MCCC2 MCEE MCTS1 MCU MECP2 MECR MED31 MEF2D MEIS1 MEMO1 MESD MEST MFAP1 MFAP2 MFAP4 MFAP5 MFF MFGE8 MFN1 MFN2 MFSD1 MGARP MGAT1 MGAT2 MGLL MGST1 MGST2 MGST3 MIA2 MICOS13 MIEN1 MIF MINK1 MIOS MIPEP MIX23 MLEC MMAA MMAB MMGT1 MMP14 MMRN2 MMS19 MNDA MOB1A MOB4 MOCS3 MOGS MON2 MOV10 MOXD1 MPC1 MPC2 MPI MPRIP MRC1 MRC2 MRE11 MRI1 MRPL58 MRS2 MRTO4 MSH2 MSI2 MSRA MSRB2 MSTO1 MT-ATP6 MT-CO2 MT-CO3 MT-CYB MT3 MTA2 MTA3 MTAP MTARC2 MTCH1 MTCH2 MTDH MTM1 MTMR6 MTOR MTPAP MTPN MTREX MTX1 MTX2 MTX3 MVP MXRA7 MYADM MYCBP MYDGF MYEF2 MYG1 MYH10 MYH11 MYH14 MYH9 MYL3 MYL6 MYL9 MYLK MYLK3 MYO1B MYO1C MYO1D MYO1F MYO6 MYO7A MYO9B MYOF NAA10 NAA15 NAA25 NAA50 NACC1 NAGA NAGK NAMPT NASP NAT10 NBAS NBN NCAM1 NCBP1 NCEH1 NCK1 NCKAP1 NCLN NCOA5 NCOA7 NDRG1 NDRG2 NDRG3 NDRG4 NEDD8 NEFL NEK7 NEK9 NELFB NEMF NENF NEURL1 NEXN NF1 NFIB NFIC NFKB1 NFKB2 NFKBIA NFS1 NFU1 NGLY1 NHP2 NID1 NID2 NINJ1 NISCH NIT1 NIT2 NLRX1 NME1 NMT1 NNMT NOC2L NOL3 NOMO2 NONO NOP10 NOP2 NOP56 NOP58 NPC1 NPC2 NPLOC4 NPM1 NPNT NPTN NQO1 NQO2 NR2C2 NRBP1 NRCAM NRDC NRM NRP1 NSA2 NSDHL NSF NSUN2 NT5C NTPCR NUBP1 NUBP2 NUBPL NUCB1 NUCB2 NUCKS1 NUDC NUDT16L1 NUDT21 NUDT4 NUDT5 NUDT9 NUFIP2 NUMA1 NUMB NUP35 NUP37 NUP43 NUP50 NUP54 NUP62 NUP85 NUP88 NUP93 NUP98 NUTF2 NXF1 NXT2 OAS3 OAT OBSL1 OCRL ODR4 OGA OGDHL OGFR OGT OLA1 OPA1 OPA3 OPLAH OPTN ORM1 OSBP OSGEP OSTF1 OTUB1 OXR1 OXSR1 P3H1 P4HA1 P4HB PA2G4 PAAF1 PABPC1 PABPC4 PABPN1 PACS1 PAFAH1B1 PAIP1 PAK2 PALLD PALM PALMD PALS2 PAM16 PANK4 PARK7 PARP1 PARP4 PARP9 PARVA PAWR PAXX PBDC1 PBLD PBX3 PCBP1 PCBP2 PCCA PCCB PCID2 PCM1 PCNA PCP4 PDCD11 PDCD4 PDCD5 PDCD6 PDCL3 PDE12 PDE2A PDIA3 PDIA4 PDIA5 PDIA6 PDK1 PDK4 PDP1 PDPR PDS5B PDXK PEA15 PEBP1 PECAM1 PEF1 PEG10 PELO PELP1 PEPD PEX19 PEX3 PEX5 PFDN1 PFDN2 PFDN4 PFDN5 PFDN6 PGAM1 PGAM5 PGK1 PGM1 PGM2 PGM3 PGM5 PGP PGS1 PHB1 PHB2 PHF5A PHGDH PHPT1 PHYH PI4KA PIGK PIGT PIN1 PIN4 PIR PISD PKD2 PKN2 PLAC9 PLCB3 PLCD1 PLCD3 PLCG1 PLCH1 PLD3 PLEC PLIN2 PLIN3 PLOD1 PLOD2 PLOD3 PLPP3 PLRG1 PLVAP PML PMM2 PMPCB PMVK PNKP PNPO PNPT1 PODXL POLDIP3 POLG POLR1C POLR2A POLR2B POLR2C POLR2I POLR2L POMC PON1 PON2 POSTN POTEJ PPBP PPCS PPIA PPIB PPID PPIE PPIF PPIH PPIL1 PPIL3 PPIP5K2 PPM1A PPM1B PPM1F PPM1G PPME1 PPOX PPP1CA PPP1CB PPP1R12A PPP1R3A PPP4C PPP4R1 PPP5C PPP6R2 PPT1 PQBP1 PRAF2 PRDX1 PRDX2 PRDX3 PRDX4 PRDX5 PRDX6 PREB PRELP PREP PRG4 PRKDC PRKRA PRMT1 PROCR PROS1 PRPF19 PRPF3 PRPF31 PRPS1 PRPS2 PRRC1 PSIP1 PSMD1 PSMD2 PSMD3 PSMD4 PSMD5 PSMD6 PSMD7 PSMD8 PSMD9 PSME1 PSME2 PSME3 PSPC1 PTBP1 PTBP2 PTBP3 PTCD3 PTER PTGES2 PTGFRN PTGIS PTGR1 PTGR2 PTGR3 PTH PTH2 PTK2 PTMA PTMS PTPA PTPRC PTPRG PTPRS PUF60 PUM1 PURA PURB PUS1 PVR PYGB PYGL PYGM PYM1 PZP QDPR QKI QNG1 QTRT2 RAB10 RAB12 RAB13 RAB14 RAB18 RAB1A RAB1B RAB20 RAB21 RAB23 RAB24 RAB29 RAB2A RAB31 RAB32 RAB34 RAB35 RAB38 RAB4A RAB4B RAB5A RAB5B RAB5C RAB6A RAB7A RAB8A RAB8B RAB9A RABL3 RABL6 RAC1 RAC2 RACK1 RAD21 RAD50 RAE1 RAI14 RALA RALB RALY RALYL RAN RAP1A RAP1B RAP1GDS1 RAP2B RASIP1 RBBP4 RBBP7 RBBP9 RBCK1 RBKS RBM10 RBM12 RBM14 RBM15 RBM17 RBM22 RBM25 RBM3 RBM39 RBM4 RBM47 RBM8A RBMS1 RBMX RBP2 RBPMS RBX1 RCC1 RCC1L RCC2 RCN1 RCN2 RCN3 RDH11 RDH13 RDH14 REEP3 REEP5 REEP6 RELCH REPS2 RER1 RFC2 RFC4 RFTN1 RGN RGS11 RHEB RHOA RHOB RHOG RHOT1 RHOT2 RIC8A RIDA RIGI RING1 RIPK1 RMDN3 RMND1 RNF14 RNF20 RNF31 RNF40 RNPS1 RO60 ROCK1 ROCK2 RP2 RPE RPL14 RPN1 RPN2 RPTOR RRAGA RRAGC RRAS RRAS2 RRBP1 RRM1 RRP12 RSU1 RTCA RTCB RTF1 RTL8C RTN3 RTN4 RTRAF RUFY1 RUFY3 RUSF1 S100A6 SAA4 SACM1L SAE1 SAFB SAFB2 SAMM50 SAP18 SAR1A SAR1B SARM1 SARNP SART3 SAT2 SAXO2 SBDS SBF1 SCD5 SCFD1 SCFD2 SCN2A SCO1 SCO2 SCP2 SCPEP1 SCRIB SCRN1 SCRN2 SCYL1 SDHA SDHB SDSL SEC13 SEC62 SEC63 SELENOF SELENOH SELENOO SELENOS SELENOT SEPTIN4 SEPTIN6 SEPTIN7 SEPTIN8 SEPTIN9 SERPINA1 SERPINA3 SERPINF1 SERPINF2 SET SETD7 SF3A1 SF3A2 SF3A3 SF3B1 SF3B2 SF3B3 SF3B4 SF3B6 SFPQ SFXN1 SFXN3 SFXN4 SFXN5 SGCD SGCE SGPL1 SGTA SHC1 SHFL SHPK SIAE SIL1 SIPA1 SKIC2 SKIC8 SKP1 SLC1A4 SLC25A10 SLC25A6 SLC26A3 SLC30A1 SLC30A7 SLC30A9 SLC44A1 SLC44A2 SLFN5 SLIRP SLK SLMAP SLTM SMAD2 SMAD4 SMAP1 SMAP2 SMC1A SMC3 SMPD1 SMTN SMU1 SND1 SNF8 SNRPA SNRPD1 SNRPD2 SNRPD3 SNTB1 SNTB2 SNW1 SNX1 SNX12 SNX17 SNX18 SNX2 SNX21 SNX27 SNX3 SNX4 SNX5 SNX6 SNX7 SNX9 SOAT1 SON SP100 SPAG1 SPAG9 SPART SPCS2 SPCS3 SPG7 SPON1 SPRY4 SPTA1 SPTBN1 SQOR SRA1 SRC SRP14 SRP54 SRP68 SRP72 SRPK2 SRPRA SRPRB SRRM1 SRRM2 SRRT SRSF1 SRSF2 SRSF3 SRSF4 SRSF5 SRSF6 SRSF7 SRSF9 SRXN1 SSBP1 SSH3 SSRP1 SSU72 STAB1 STAG2 STAM STAM2 STAR STAT1 STAT3 STAT6 STAU1 STIM1 STIP1 STK10 STK24 STK4 STMN1 STMN2 STOM STRAP STRN STRN3 STRN4 STT3A STT3B STUB1 STX12 STX17 STX18 STX4 STX5 STX7 STX8 SUDS3 SULT1A1 SULT2A1 SUMF2 SUMO1 SUMO2 SUN1 SUN2 SUOX SUPT20H SUPT4H1 SUPT5H SUPT6H SUPV3L1 SURF1 SURF4 SUSD2 SVIL SYAP1 SYK SYNC SYNE3 SYNM SYNPO SYPL1 SYVN1 SZRD1 TAB1 TACC1 TACO1 TAF15 TAMM41 TAOK2 TAOK3 TAP1 TAP2 TAPBP TAPT1 TBCA TBCB TBCC TBCD TBCE TBK1 TBL2 TBX3 TBXAS1 TCAF1 TCEA1 TCEA3 TCF25 TECR TEP1 TERT TES TEX10 TFAM TFB2M TFG TFRC TGM2 THEM6 THOC2 THOC6 THOP1 THRB THSD4 THTPA THYN1 TIA1 TIAL1 TIMM10 TIMM13 TIMM21 TIMM23 TIMM29 TIMM44 TIMM50 TIMM8B TIMM9 TIMP1 TIPRL TJP2 TKFC TKT TLE1 TLE5 TLN1 TLN2 TMA7 TMCO1 TMED1 TMED2 TMED4 TMED5 TMED7 TMED8 TMED9 TMEM120A TMEM259 TMLHE TMOD1 TMOD3 TMT1A TMUB1 TMX1 TMX2 TMX3 TNPO1 TNPO2 TNPO3 TNS3 TNXB TOM1 TOMM34 TOMM40 TOP1 TOP2B TP53RK TPD52L1 TPD52L2 TPM1 TPM2 TPM3 TPM4 TPMT TPP1 TPP2 TPR TPRG1L TPT1 TRA2A TRA2B TRADD TRAF6 TRAM1 TRAP1 TRAPPC14 TRIM21 TRIM28 TRIM4 TRIOBP TRIP10 TRIP12 TRIP4 TRIP6 TRIQK TRIR TRMT1 TRMT1L TRNT1 TRUB1 TSC2 TSFM TSN TSNAX TSPO TSR2 TSTD1 TTC1 TTC38 TUFM TUSC3 TUT4 TWF1 TWF2 TXLNA TXLNG TXNL1 TXNRD1 TXNRD2 TYRP1 U2AF1 U2AF2 U2SURP UACA UAP1 UBA1 UBA3 UBA5 UBA6 UBA7 UBAC2 UBE2I UBE2K UBE2M UBE2N UBE2O UBE2Z UBE3A UBE4A UBL4A UBL5 UBR4 UBR7 UBTF UBXN1 UBXN4 UBXN6 UBXN7 UCHL1 UCHL3 UCHL5 UFC1 UFD1 UFL1 UFM1 UFSP2 UGDH UMPS UNG UPF1 UPP1 UQCC1 UQCC2 UQCC5 UQCR10 UQCRB UQCRC1 UQCRC2 UQCRH UQCRQ USE1 USO1 USP9X UTRN VAC14 VAMP3 VAMP5 VAMP7 VAMP8 VAPA VAPB VASP VAT1 VAV1 VAV2 VBP1 VCAM1 VCAN VCL VDAC1 VDAC2 VDAC3 VIPAS39 VPS11 VPS16 VPS18 VPS25 VPS28 VPS29 VPS35 VPS36 VPS45 VPS4A VPS4B VPS50 VPS51 VPS52 VPS53 VSX2 VTA1 VTI1B VWA1 VWA8 VWF WASF2 WASL WBP2 WDFY1 WDR1 WDR11 WDR13 WDR18 WDR26 WDR3 WDR33 WDR36 WDR37 WDR44 WDR48 WDR5 WDR6 WDR7 WDR77 WDR81 WDR82 WFS1 WIPI1 WNK1 XAB2 XIAP XPNPEP1 XPO1 XPO7 XRCC5 XRCC6 XRN1 XRN2 XTBD1 YAP1 YIF1A YIPF4 YIPF5 YIPF6 YKT6 YLPM1 ZC3H4 ZFPL1 ZFR ZMPSTE24 ZPR1 ZW10 ZYX

Column: pr5c00740_si_004.xlsx-Specifically_identified-Unnamed_1
Genes (575): AAGAB AAR2 AATF ABCC12 ABT1 ACACB ACADL ACAP1 ACE2 ACSL5 ADA2 ADARB1 ADH1A ADH4 AFF4 AGRP AHR ALG9 ANAPC5 ANLN ANO1 AP4S1 AP5B1 ARHGAP36 ARL6 ASH2L ASNS ATG13 ATG2B ATP7A ATP9A ATR B3GALT4 B9D1 BAG1 BANP BAZ2A BBS7 BBX BCAT1 BCL10 BCO2 BHMT BMP2K BMPR2 BOD1 BPI BRD7 BRD8 BRD9 BTAF1 BUD23 C17orf58 C19orf53 C3AR1 CAAP1 CADPS CALB1 CAND2 CAPS CARTPT CBL CBLL1 CBX4 CBX8 CCBE1 CCM2 CCN2 CCNT1 CD177 CD320 CD33 CD5 CDAN1 CDC27 CDC42BPA CDC42BPG CDK1 CDK13 CDK2 CDK6 CDS1 CDYL CENPC CEP41 CEP44 CERS6 CHD1L CHD3 CHKB CHPF2 CHPT1 CHUK CIC CLCN2 CLGN CLMN CLSTN1 CLSTN3 CMA1 CMIP CNOT7 COCH COIL COL28A1 COX16 CPA3 CPE CPNE8 CRADD CRBN CRISPLD2 CTH CTU1 CTU2 CXCR2 CXXC1 CYB561 CYLD DCAF7 DCP1A DCP1B DDC DDR1 DDX20 DDX31 DDX3Y DEFA1 DGKQ DHX32 DHX37 DHX38 DHX8 DKK3 DMXL1 DOCK6 DOHH DOK1 DPCD DPH2 DR1 DRAM2 DRD2 DSN1 DTX3 DUOX1 DUS2 DYNC1I1 EGR4 ELOA ELOF1 ELP6 EP300 EP400 EPG5 EPHB2 ERAL1 ERCC4 ERCC5 ERN1 ESF1 ESM1 ETV6 EVA1B EVI2B FABP1 FASTK FBLN7 FBXL2 FBXW8 FBXW9 FCAR FCF1 FCN1 FER FGD4 FGF2 FGFR4 FIG4 FMN1 FOLH1 FOXK2 FPR1 FPR2 FTCD FUT8 GBP4 GBP5 GCAT GDA GET1 GFOD2 GGA1 GID8 GINS3 GINS4 GLCE GMIP GNA12 GNB1L GNL3L GORAB GP9 GPAT3 GPT GPX7 GRB10 GRK6 HACL1 HAUS6 HCFC2 HDAC3 HDAC4 HDAC8 HDC HERC1 HERPUD1 HGFAC HLA-DRB4 HLA-DRB5 HLA-F HMGA1 HMGA2 HPD HPF1 HPS5 HSF1 IBTK ICMT IFRD1 IFT56 IKZF1 IMPA2 ING4 IPO11 IPO13 IRAK3 IRF6 ISG20 ITM2B ITPK1 IWS1 JMJD7 JMY JTB KCNA4 KCTD5 KHNYN KIF11 KIF2C KRI1 KRIT1 KYNU L1CAM LAMP5 LARP4 LAT2 LCN2 LDB3 LDLRAP1 LENG1 LIMS2 LIPT2 LMO7 LOXL2 LOXL3 LRRK2 MADD MAGI2 MAL2 MAPK8IP3 MARK2 MAU2 MAZ MB MBD3 MCM2 MCM3 MCM4 MCM5 MCM7 MDC1 MDN1 MEAF6 MED1 MED12 MED14 MED24 MED30 MED8 MEF2C MEN1 MEPCE METRNL MGA MICU3 MIGA2 MITD1 MKRN2 MMP23B MMP8 MOB3A MON1A MPZ MREG MT1B MTA1 MTG2 MTHFS MTO1 MTSS2 MTUS1 MYH16 MYO19 MYO5B MZB1 NAT14 NBR1 NCK2 NCOA2 NDC1 NDOR1 NEK1 NFIX NFKBIB NFXL1 NGDN NGRN NHS NIP7 NKRF NLE1 NLGN3 NLRC4 NMD3 NMI NOC4L NOL10 NOM1 NOP53 NOSIP NOVA2 NPM3 NPR3 NPTX1 NR2F6 NR3C1 NR4A1 NR4A3 NRBF2 NSL1 NSUN5 NTN4 NUB1 OAF OLFM4 ORC2 ORC5 OSCP1 OTUB1 OTUD4 P2RX7 P4HA2 PADI2 PADI4 PALS1 PARG PARL PCF11 PCK1 PCSK6 PEX13 PGPEP1 PHC2 PHC3 PHF1 PHF10 PHF2 PIGG PIK3R2 PJA2 PLIN5 PLPP2 PLS1 PMF1 POLG POLR1E POLR1F POLR1G POLR3B POLR3F POMP POP4 PPIG PPP1R13B PPP1R2 PPT2 PRC1 PRR12 PSME4 PSMG3 PTCD2 PTOV1 PTPN2 PTPRN PTX4 PUM2 PWP1 RAB3B RAB9B RAD1 RAF1 RAP2C RASA3 RBM19 RBM33 RBM5 RBPJ REEP4 RELB RERG REXO1 RGL2 RGS22 RHCE RHOC RNASE3 RNASE4 RND3 ROBO1 ROGDI RRAD RRP15 RSBN1 RSL24D1 RTF2 RXRB S100P SAAL1 SAMD1 SAMD9 SBNO1 SCAF8 SCG3 SCML2 SCYL3 SDC2 SDF2 SELENOI SEPTIN5 SERPINE1 SERPINE2 SETD3 SH2B1 SHBG SIKE1 SIN3B SLC14A1 SLC18A1 SLC25A15 SLC25A26 SLC49A4 SMAD3 SMC2 SMC4 SMC5 SMG5 SNAP25 SNX13 SPAST SPC24 SPIN1 SPNS1 SPOCK2 SRPK1 SRR SSBP2 SSNA1 STBD1 SUCO SUGP1 SULF2 SULT1B1 SUZ12 SYF2 SYN2 SYT1 SYTL2 SZT2 TAF4 TAF6 TAF7 TAGLN3 TARBP2 TASOR TBCK TBP TCTN3 TENT2 TENT4B THBS4 THOC5 TIMM22 TJAP1 TLCD2 TLK1 TLR2 TMCC3 TMED3 TMEM135 TMT1B TOE1 TOMM20 TOP2A TPBG TPD52 TPX2 TRABD TRAF1 TRIM2 TRIO TRPM4 TRPT1 TSEN34 TSKU TSR3 TTI1 TUBB2B TYK2 TYW1 UCK1 UHRF1 ULK1 UNK UPB1 UQCC4 URB2 URGCP URM1 USF1 USF2 UTP11 UTP15 UTP18 UTP25 VEZF1 VLDLR VNN1 VRK1 VRK3 VSIR VTI1A WDHD1 WDR4 WDR46 WDR54 WDR55 WDR59 WDR70 WDR83 WHR1 WNT16 XPC XPO4 XPO6 YBEY YJU2 YRDC ZEB2 ZER1 ZGPAT ZMAT2 ZNF24 ZNF304 ZNG1A

Column: pr5c00740_si_004.xlsx-Specifically_identified-Unnamed_2
Genes (937): AAGAB AAR2 AATF ABCC12 ABT1 ACACB ACADL ACAP1 ACE2 ACOT11 ACSBG1 ACSL5 ACTL6B ACTR8 ADA2 ADAM17 ADARB1 ADGRG3 ADGRL3 ADGRL4 ADH1A ADH4 AFF4 AFTPH AGMAT AGRP AHR ALDH1A2 ALG9 ALKBH4 ALKBH5 ANAPC5 ANAPC7 ANGPTL4 ANKMY2 ANKRD10 ANKRD22 ANKRD52 ANKZF1 ANLN ANO1 AP4S1 AP5B1 APAF1 APOBEC3B ARG2 ARHGAP30 ARHGAP32 ARHGAP5 ARHGAP9 ARL6 ART4 ASDURF ASH2L ASNS ATG101 ATG13 ATG2B ATP11B ATP13A3 ATP1A3 ATP1B2 ATP7A ATP9A ATR B3GALT6 B9D1 BAG1 BANP BAZ2A BBS7 BBX BCAT1 BCHE BCL10 BCO2 BHMT BLTP3B BMP2K BMPR2 BOD1 BOD1L1 BPI BRD7 BRD8 BRD9 BTAF1 BUD23 C19orf53 C1orf21 C1orf50 C22orf39 C2orf76 C3AR1 CA5B CAAP1 CALB1 CALCOCO2 CALHM5 CAMSAP3 CAND2 CAPN7 CARD16 CARTPT CBL CBLL1 CBX4 CBX8 CCBE1 CCDC12 CCDC174 CCDC186 CCDC85B CCDC88B CCDC97 CCM2 CCN2 CCNT1 CD163L1 CD177 CD320 CD33 CD40 CD5 CD84 CDAN1 CDC27 CDC42BPA CDC42BPG CDH12 CDK1 CDK13 CDK2 CDK6 CDKN1A CDS1 CDYL CEACAM1 CENPC CEP170B CEP41 CEP44 CERS6 CFAP36 CFAP410 CHD1L CHD3 CHI3L1 CHKB CHPF CHPF2 CHPT1 CHRAC1 CHUK CIC CLCN2 CLEC11A CLGN CLMN CLSTN1 CLSTN3 CMA1 CMIP CMSS1 CNOT10 CNOT11 CNOT6L CNOT7 CNTD1 COCH COIL COL11A2 COL22A1 COMMD7 COQ10B COX16 CPNE8 CRADD CRBN CREBZF CRISP3 CRISPLD2 CSNK1D CTH CTHRC1 CTU1 CTU2 CXCR2 CXXC1 CYLD CYP19A1 CYP2S1 CYTH4 DAB2IP DCAF10 DCAF7 DCP1A DCP1B DCTPP1 DDC DDR1 DDX20 DDX31 DDX3Y DEFA1 DGKQ DHPS DHX32 DHX37 DHX38 DHX8 DICER1 DIPK2A DKK3 DMGDH DMXL1 DNAJA4 DNAJB6 DNAJC16 DNTTIP1 DOCK6 DOHH DOK1 DPCD DPH2 DPYSL4 DPYSL5 DR1 DRAM2 DRD2 DSN1 DTX3 DUOX1 DUS2 DUSP16 EEF2K EIF1AY EIF2AK4 ELOA ELOF1 ELP6 EML6 ENTPD5 ENTPD6 EP300 EP400 EPG5 EPHB2 EPX ERAL1 ERCC4 ERCC5 ERN1 ESF1 ESM1 ETV6 EVA1B EVI2B F7 FABP1 FAM171A1 FAM32A FASTK FASTKD3 FBLN7 FBXL15 FBXL18 FBXL2 FBXO38 FBXW8 FBXW9 FCAR FCF1 FCHSD2 FCN1 FER FGD4 FGF2 FGFR4 FHIP2B FIG4 FLT1 FMN1 FNBP1L FNDC10 FOLH1 FOXK2 FPR1 FPR2 FTCD FUNDC1 FUT8 GABARAP GALNT16 GALNT4 GALNT7 GBP4 GBP5 GCAT GEMIN4 GEMIN6 GET1 GFOD2 GGA1 GID8 GIMAP2 GINS3 GINS4 GLCE GMIP GNA12 GNB1L GNG7 GNL2 GNL3L GORAB GORASP1 GP9 GPAT3 GPATCH1 GPATCH11 GPATCH4 GPX7 GRB10 GRK6 GRPEL2 GUCY1B1 H3-7 HACL1 HAPLN1 HAUS6 HCFC2 HDAC3 HDAC4 HDAC8 HEATR5B HECA HECTD4 HERC1 HEY2 HGFAC HLA-DQA1 HLA-DRB4 HLA-DRB5 HLA-F HLA-G HMG20B HMGA1 HMGA2 HMGCR HOMER1 HOPX HOXA5 HPD HPF1 HPS5 HSD11B2 HSD17B6 HSF1 HSPBAP1 IBTK ICMT IFRD1 IFT56 IGF2BP1 IGF2BP3 IKZF1 IL1RAP IMPA2 ING4 INPP4B INTS2 IPO11 IPO13 IRAK3 IRF6 ISG20 ITFG1 ITGA11 ITGAL ITGB6 ITM2B ITPK1 IWS1 JMJD7 JMY JPT1 JTB KBTBD6 KCNA4 KCTD5 KDELR1 KHNYN KIAA2013 KIF11 KIF20A KIF21A KIF2C KIFAP3 KLHL26 KLHL42 KPNA2 KRI1 KRIT1 KRT15 KRT19 KRT74 KYNU L1CAM LAMP5 LARP4 LCN2 LDB3 LDLRAP1 LENG1 LIG1 LILRB2 LIMS2 LIPT2 LLGL2 LMO7 LOX LOXL2 LOXL3 LPCAT4 LRRC38 LRRC41 LRRC8D LRRK2 LSM14B LYSMD2 MADD MAGEC1 MAGEC2 MAGI2 MAL2 MAN2A2 MANBAL MAP3K11 MAP4K5 MAPK8 MAPK8IP3 MARK2 MAU2 MAZ MBD3 MCEMP1 MCM2 MCM3 MCM4 MCM5 MCM7 MCOLN1 MDC1 MDN1 MEAF6 MED1 MED12 MED14 MED24 MED30 MED8 MEF2C MEN1 MEPCE METTL16 MGAM MICAL3 MICU3 MIDEAS MIGA2 MINDY3 MITD1 MKI67 MKRN2 MMP8 MOB3A MON1A MORF4L1 MORF4L2 MPIG6B MREG MRPL35 MRPS10 MRPS18C MT1B MTA1 MTERF3 MTG2 MTHFS MTHFSD MTO1 MTSS2 MTUS1 MYG1 MYH16 MYO19 MYO5B MZB1 NAT14 NBEAL2 NBR1 NCAPD2 NCAPG NCAPH NCK2 NCOA2 NDC1 NDOR1 NDUFA1 NECAP1 NEK1 NF2 NFATC2 NFIX NFKBIB NFXL1 NGDN NGRN NHS NIFK NIP7 NKRF NLE1 NLGN3 NLRC4 NMD3 NME4 NMI NOC4L NOL10 NOM1 NOP53 NOSIP NOVA2 NPM3 NPR3 NPTX1 NR2F6 NR3C1 NR4A1 NR4A3 NRBF2 NSL1 NSUN5 NTHL1 NUB1 NUDT1 NUDT11 NUDT12 NUDT14 NUDT18 OAF OGFOD1 OGFOD2 OLFM4 ORC2 ORC5 OSBPL6 OSCP1 OTUD4 OTUD7B OTULIN OXNAD1 P2RX7 P4HA2 PADI2 PADI4 PAFAH2 PAK1IP1 PALS1 PARD6A PARG PARL PAXBP1 PCF11 PCSK6 PDCD2L PDZRN3 PEX13 PFKFB3 PFKFB4 PGLYRP1 PGM2L1 PGPEP1 PHC2 PHC3 PHF1 PHF10 PHF2 PHYHIP PIGG PIK3R2 PJA2 PLEKHA1 PLEKHM2 PLIN5 PLP1 PLPP2 PLSCR1 PLXNA1 PLXNA3 PMF1 PNMA8A POGLUT2 POLD2 POLD3 POLE4 POLR1E POLR1F POLR1G POLR2F POLR2K POLR2M POLR3B POLR3F POLRMT POMP POP4 POU2F1 PPCDC PPHLN1 PPIG PPP1R13B PPP1R2 PPP1R3D PPP1R3G PPP2R5A PPP2R5E PPT2 PRC1 PREPL PRKAB1 PRKAR1B PRKCB PRKCI PRR12 PRRC2B PSME4 PSMG3 PTCD2 PTDSS1 PTOV1 PTPN2 PTPRCAP PTPRN PTX4 PUM2 PWP1 PYCR1 PYROXD2 QRICH1 RAB3B RAB9B RABEPK RABGAP1L RABL2A RACGAP1 RAD1 RAF1 RAP2C RAPGEF1 RASA3 RASAL3 RASGRP2 RASSF2 RBM15B RBM19 RBM33 RBP7 RBPJ REEP4 RELB REPIN1 RERG REXO1 RGL2 RGS22 RHCE RHOC RNASE3 RNASEH2A RND3 RNGTT ROBO1 ROGDI RPL10L RPL22L1 RPS4Y1 RPS6KA4 RPS6KB1 RPUSD2 RRAD RRM2 RRP15 RSBN1 RSL24D1 RTF2 RXRB S100P SAAL1 SAMD1 SAMD4B SAMD9 SBNO1 SCAF8 SCG3 SCML2 SCYL3 SDAD1 SDC2 SDF2 SEC14L4 SELENOI SEMA7A SEPSECS SEPTIN5 SERPINB10 SERPINE1 SETD1A SETD3 SEZ6L2 SFSWAP SH2B1 SH2D4A SH3BP4 SHANK3 SHBG SHISA4 SIGLEC5 SIKE1 SIN3B SIRAL1 SIRT1 SIRT6 SLC14A1 SLC15A4 SLC18A1 SLC1A5 SLC25A15 SLC25A26 SLC25A32 SLC25A44 SLC2A6 SLC38A9 SLC49A4 SLC7A1 SLC7A8 SMAD3 SMARCAD1 SMARCC1 SMARCD3 SMC2 SMC4 SMC5 SMG5 SMN1 SNX13 SORCS2 SORL1 SOWAHB SPAST SPATA18 SPATS2 SPC24 SPIN1 SPNS1 SPOUT1 SPPL2B SRPK1 SRR SSBP2 SSC5D SSNA1 ST3GAL1 STARD7 STBD1 SUCO SUGP1 SULF2 SULT1B1 SUZ12 SYF2 SYN2 SYT1 SYTL2 SZT2 TAF4 TAF6 TAF7 TANGO6 TARBP2 TASOR TBC1D1 TBC1D10B TBC1D22A TBCK TBP TCEAL1 TCN1 TCTN3 TDP2 TECPR2 TENT2 TENT4B TFIP11 THAP11 THBS4 THEMIS2 THOC5 TIMM22 TJAP1 TLCD2 TLK1 TLR2 TMCC3 TMED3 TMEM101 TMEM115 TMEM168 TMEM181 TMEM50A TMT1B TNFAIP3 TNFAIP8 TNFRSF14 TNFSF13B TOE1 TOMM20 TOP2A TPBG TPD52 TPX2 TRABD TRAF1 TRAPPC6A TRIM2 TRIM27 TRIO TRIP13 TRMT2A TRPM4 TRPT1 TSC22D2 TSEN34 TSKU TSPAN4 TSPYL2 TSR3 TTC39B TTI1 TVP23B TXNL4B TYK2 TYMS TYSND1 TYW1 UBE2J1 UBQLN4 UCK1 UGCG UHRF1 ULK1 UNK UPB1 UQCC4 URB1 URB2 URGCP URM1 USF1 USF2 USP19 USP30 USP35 USP40 UTP11 UTP15 UTP18 UTP25 VEZF1 VEZT VLDLR VMA12 VNN1 VPS13D VPS37A VRK1 VRK3 VSIR VSTM2L VTI1A WASHC2C WDHD1 WDR4 WDR46 WDR54 WDR55 WDR59 WDR70 WDR83 WHR1 WNT16 XPC XPO4 XPO6 XPR1 YBEY YEATS4 YJU2 YOD1 YRDC ZBTB7A ZC2HC1A ZC3HC1 ZCCHC17 ZDHHC6 ZEB2 ZER1 ZFP36L1 ZFTRAF1 ZFYVE21 ZFYVE26 ZGPAT ZMAT2 ZNF24 ZNF275 ZNF384 ZNF446 ZNF593 ZNF598 ZNF618 ZNF687 ZNF800 ZNG1A ZSCAN18 ZYG11B

Column: pr5c00740_si_004.xlsx-Exclusivelly_identified-Unnamed_1
Genes (239): AAR2 AATF ABT1 ACAP1 ACSL5 ADH1A AFF4 ANAPC5 ANLN ANO1 ASH2L ATP9A ATR B3GALT4 BANP BAZ2A BBX BHMT BOD1 BPI BRD7 BUD23 C19orf53 CAAP1 CARTPT CBLL1 CBX4 CCBE1 CCM2 CCN2 CD177 CDAN1 CDC27 CDK1 CDK2 CDYL CENPC CEP41 CEP44 CLCN2 CLGN CLMN CLSTN3 CRISPLD2 CTU1 CTU2 CXCR2 CYB561 CYLD DCAF7 DCP1B DDR1 DDX31 DHX37 DKK3 DOHH DPCD DRAM2 DTX3 DUS2 DYNC1I1 EGR4 ELOA EPG5 ERCC5 ESF1 FABP1 FASTK FBXL2 FBXW8 FBXW9 FCAR FCN1 FER FGFR4 FOLH1 FPR2 FTCD GCAT GDA GINS3 GINS4 GLCE GORAB HDAC4 HDAC8 HDC HMGA2 HPD IBTK ICMT IFT56 IPO11 IRAK3 IRF6 ISG20 ITPK1 IWS1 KCNA4 KIF11 KIF2C KRI1 LARP4 LAT2 LCN2 LIPT2 LMO7 LRRK2 MAPK8IP3 MAZ MBD3 MCM4 MDC1 MEAF6 METRNL MGA MIGA2 MITD1 MMP23B MMP8 MPZ MT1B MTA1 MTG2 MTO1 MTUS1 MYO19 MYO5B NAT14 NCOA2 NDOR1 NEK1 NFIX NGRN NHS NLRC4 NMD3 NOM1 NOP53 NPR3 NR2F6 NR4A3 NSL1 NSUN5 NTN4 NUB1 OLFM4 ORC2 OTUD4 P2RX7 PADI4 PARG PARL PCSK6 PHC3 PHF2 PIGG PLS1 PPP1R13B PRC1 PRR12 PSMG3 PTCD2 RAD1 RBM5 RBPJ RELB RERG REXO1 RNASE3 ROBO1 ROGDI RSL24D1 SAAL1 SAMD1 SBNO1 SCAF8 SCG3 SCML2 SCYL3 SDC2 SDF2 SETD3 SIN3B SLC14A1 SLC18A1 SLC25A32 SLC25A44 SMAD3 SMC2 SMC4 SMC5 SPAST SPC24 SPIN1 SPNS1 SPOCK2 SRPK1 SUGP1 SULF2 SULT1B1 SUZ12 TBP TENT2 TENT4B TLCD2 TLK1 TMEM135 TOP2A TPD52 TPX2 TRAF1 TRIO TSR3 TTI1 UCK1 UHRF1 UPB1 URB2 URM1 UTP11 UTP25 VLDLR VRK3 WDR4 WDR46 WDR54 WDR55 WDR83 WHR1 WNT16 XPO4 XPO6 XPR1 YBEY YJU2 YRDC ZNF304 ZNG1A

Column: pr5c00740_si_004.xlsx-Exclusivelly_identified-Unnamed_2
Genes (366): AAR2 AATF ABT1 ACAP1 ACOT11 ACSL5 ACTR8 ADGRG3 ADH1A AFF4 ANAPC5 ANKRD22 ANKRD52 ANLN ANO1 APOBEC3B ASH2L ATP11B ATP13A3 ATP1A3 ATP9A ATR BANP BAZ2A BBX BCHE BHMT BOD1 BPI BRD7 BUD23 C19orf53 C22orf39 CA5B CAAP1 CAMSAP3 CARTPT CBLL1 CBX4 CCBE1 CCDC174 CCM2 CCN2 CD177 CDAN1 CDC27 CDK1 CDK2 CDYL CENPC CEP170B CEP41 CEP44 CFAP410 CHI3L1 CHPF CLCN2 CLGN CLMN CLSTN3 CNOT11 CRISP3 CRISPLD2 CSNK1D CTHRC1 CTU1 CTU2 CXCR2 CYLD DAB2IP DCAF10 DCAF7 DCP1B DCTPP1 DDR1 DDX31 DHX37 DKK3 DNAJB6 DOHH DPCD DRAM2 DTX3 DUS2 EIF2AK4 ELOA EPG5 EPX ERCC5 ESF1 FABP1 FAM171A1 FAM32A FASTK FBXL18 FBXL2 FBXW8 FBXW9 FCAR FCN1 FER FGFR4 FHIP2B FOLH1 FPR2 FTCD FUNDC1 GABARAP GALNT4 GALNT7 GCAT GINS3 GINS4 GLCE GORAB GPATCH1 GPATCH4 GRPEL2 H3-7 HAPLN1 HDAC4 HDAC8 HEATR5B HECA HECTD4 HMGA2 HOMER1 HPD HSD11B2 HSD17B6 IBTK ICMT IFT56 IGF2BP1 IGF2BP3 IPO11 IRAK3 IRF6 ISG20 ITFG1 ITPK1 IWS1 KBTBD6 KCNA4 KIF11 KIF20A KIF2C KLHL42 KPNA2 KRI1 LARP4 LCN2 LIG1 LILRB2 LIPT2 LMO7 LPCAT4 LRRK2 LSM14B MAGEC1 MAGEC2 MAN2A2 MAPK8 MAPK8IP3 MAZ MBD3 MCEMP1 MCM4 MDC1 MEAF6 METTL16 MGAM MIGA2 MITD1 MKI67 MMP8 MORF4L1 MORF4L2 MT1B MTA1 MTERF3 MTG2 MTO1 MTUS1 MYO19 MYO5B NAT14 NCAPD2 NCAPG NCAPH NCOA2 NDOR1 NEK1 NFIX NGRN NHS NLRC4 NMD3 NME4 NOM1 NOP53 NPR3 NR2F6 NR4A3 NSL1 NSUN5 NUB1 NUDT1 NUDT11 OGFOD1 OGFOD2 OLFM4 ORC2 OSBPL6 OTUD4 OTUD7B OTULIN OXNAD1 P2RX7 PADI4 PARG PARL PCSK6 PDCD2L PFKFB4 PHC3 PHF2 PIGG PLEKHM2 PLSCR1 PLXNA3 PNMA8A POGLUT2 POLD3 POLR2M POU2F1 PPP1R13B PPP1R3G PRC1 PRKCB PRR12 PRRC2B PSMG3 PTCD2 PTDSS1 RACGAP1 RAD1 RASGRP2 RBPJ RELB REPIN1 RERG REXO1 RNASE3 ROBO1 ROGDI RPL10L RPS6KA4 RPS6KB1 RRM2 RSL24D1 SAAL1 SAMD1 SBNO1 SCAF8 SCG3 SCML2 SCYL3 SDAD1 SDC2 SDF2 SEMA7A SEPSECS SERPINB10 SETD3 SEZ6L2 SFSWAP SH3BP4 SHANK3 SIGLEC5 SIN3B SIRT1 SIRT6 SLC14A1 SLC18A1 SLC25A32 SLC25A44 SLC7A1 SLC7A8 SMAD3 SMARCAD1 SMC2 SMC4 SMC5 SORCS2 SPAST SPATA18 SPATS2 SPC24 SPIN1 SPNS1 SPOUT1 SRPK1 SUGP1 SULF2 SULT1B1 SUZ12 TANGO6 TBP TCN1 TDP2 TENT2 TENT4B TLCD2 TLK1 TMEM168 TNFAIP3 TNFSF13B TOP2A TPD52 TPX2 TRAF1 TRAPPC6A TRIO TRIP13 TSC22D2 TSR3 TTI1 TXNL4B TYMS UCK1 UHRF1 UPB1 URB1 URB2 URM1 USP35 UTP11 UTP25 VLDLR VRK3 VSTM2L WDR4 WDR46 WDR54 WDR55 WDR83 WHR1 WNT16 XPO4 XPO6 XPR1 YBEY YJU2 YRDC ZBTB7A ZCCHC17 ZFP36L1 ZFTRAF1 ZNF304 ZNF446 ZNF598 ZNF618 ZNF687 ZNG1A ZYG11B

Column: pr5c00740_si_005.xlsx-Up_and_Down-Unnamed_1
Genes (219): ABLIM1 ACAD11 ACAT2 ACOT7 ACSS2 ACYP2 ADIRF ADSS2 AFM AGT AKAP12 AKAP7 ALG5 AMPD2 ANO6 ARG1 ARL3 ATPAF1 BAG2 BPGM C1QL1 C4BPA C4BPB C8A CA3 CAD CCDC127 CD2AP CES1 CES2 CFI CGGBP1 CHD4 CLEC3B CNRIP1 COA5 COL8A1 CPN2 CRKL CRTAP CSRP1 CTPS1 CTSZ CYP11B1 CYP20A1 DAG1 DCD DDX21 DDX23 DEFA3 DHRS1 DNAAF5 DNAH1 DPEP1 DPP4 DTD1 DUSP23 ECHDC1 ECHDC2 EFHD2 EGFR ENO3 EPB41 EPM2AIP1 ERAP2 ERG28 F12 FABP4 FABP6 FAM3C FDFT1 FKBP11 FTO FUCA2 GALK1 GAMT GBF1 GCA GCHFR GDAP1 GMPPA GOLGA2 GPKOW GPR150 GRAMD1B GSK3B GSTT2 HAAO HAGH HCFC1 HDGFL3 HECTD3 HINT3 HLA-DPA1 HMGN4 HRNR HSBP1 HSPA12A HTATIP2 INHBE IPO4 JCHAIN KLKB1 LBP LCMT1 LRG1 LRP1 LRPAP1 LRRC40 LSM4 LYVE1 LYZ MAGED2 METAP2 MFAP4 MFAP5 MIEN1 MRC1 MT3 MTA2 MTREX NAT10 NCBP1 NDRG4 NDUFA3 NDUFB3 NEFL NENF NEXN NNMT NOP2 NOSTRIN NQO1 NRDC NSUN2 NT5E NUBP2 NUDCD1 NUP107 NUP160 OGA P3H1 PACSIN3 PCM1 PCP4 PDCD4 PDGFRB PDXDC1 PFKP PHGDH PNPT1 POLR2B POLR2I POTEJ PPIH PPM1G PQBP1 PRPF6 PRPS2 PSPH PTDSS2 PTGIS PTPRS PTRHD1 QTRT1 RABIF RAD23A RAE1 RAP1GAP RBBP4 RBM3 RBX1 RCC2 RDH13 RIGI RMDN2 RNPS1 ROCK2 S100A16 SCRN2 SELENOH SLC1A4 SLC2A1 SLMAP SMARCA5 SMARCE1 SNAPIN SNU13 SOD3 SPAG9 SPTB SRRM2 SRXN1 SSRP1 STAB1 STARD10 STMN1 SUN1 SUOX SUPT5H SYAP1 SYNPO2 TAP1 TBC1D13 TBC1D15 TCOF1 TMEM106B TMOD1 TNPO2 TNPO3 TOP2B TP53BP1 TPMT TRAF6 TUBA3E U2SURP UAP1 UBA2 UBLCP1

Column: pr5c00740_si_005.xlsx-Up_and_Down-Unnamed_2
Genes (127): ACOT7 ACSS2 ACYP2 ADIRF ALG5 AMPD2 ANO6 ARL3 BAG2 C1QL1 C4BPA C4BPB CD2AP CHD4 COA5 CPN2 CRKL CRTAP CSRP1 DAG1 DCD DDX21 DDX23 DHRS1 DPEP1 DPP4 DTD1 EFHD2 EGFR EPB41 ERAP2 ERG28 FABP4 FABP6 FAM3C FTO GALK1 GAMT GBF1 GCHFR GDAP1 GMPPA GPKOW GSK3B HAGH HCFC1 HINT3 HLA-DPA1 HMGN4 HSBP1 INHBE IPO4 JCHAIN KLKB1 LBP LCMT1 LRP1 LSM4 LYVE1 MAP2 MFAP4 MFAP5 MIEN1 MRC1 MT3 MTA2 MTREX NAT10 NCBP1 NDRG4 NEFL NENF NEXN NNMT NOP2 NQO1 NRDC NSUN2 NUBP2 OGA P3H1 PCM1 PCP4 PDCD4 PHGDH PNPT1 POLR2B POLR2I POTEJ PPIH PPM1G PQBP1 PRPS2 PTGIS PTPRS RBBP4 RBM3 RBX1 RCC2 RDH13 RIGI RNPS1 ROCK2 SCRN2 SELENOH SLC1A4 SLMAP SPAG9 SRRM2 SRXN1 SSRP1 STAB1 STMN1 SUN1 SUOX SUPT5H SYAP1 TAP1 TERT TMOD1 TNPO2 TNPO3 TOP2B TPMT TRAF6 U2SURP UAP1

Column: pr5c00740_si_006.xlsx-Cross-Validation-Unnamed_1
Genes (122): ABLIM1 ACAD11 ADSS2 AFM AKAP12 ALG5 AMPD2 ANO6 BAG2 C4BPA CA3 CES1 CHD4 CLEC3B COL8A1 CRTAP CSRP1 CTPS1 CTSZ CYP11B1 CYP20A1 DAG1 DDX21 DDX23 DEFA3 DHRS1 DNAAF5 DPEP1 DPP4 DTD1 DUSP23 ECHDC1 ECHDC2 EFHD2 EPB41 ERAP2 FABP4 FAM3C FTO FUCA2 GALK1 GAMT GBF1 GOLGA2 GSK3B GSTT2 HAAO HAGH HDGFL3 HECTD3 HMGN4 HSPA12A HTATIP2 INHBE IPO4 LBP LCMT1 LRP1 LRRC40 MAGED2 METAP2 MFAP5 MRC1 MTA2 MTREX NAT10 NCBP1 NDRG4 NDUFB3 NEXN NNMT NSUN2 NT5E NUDCD1 NUP107 NUP160 OGA P3H1 PACSIN3 PCM1 PDCD4 PDGFRB PDXDC1 PHGDH PPIH PPM1G PRPF6 PTPRS PTRHD1 RAE1 RAP1GAP RBBP4 RBM3 RCC2 RMDN2 ROCK2 S100A16 SCRN2 SLC1A4 SLMAP SMARCA5 SMARCE1 SOD3 SRXN1 SSRP1 STARD10 STMN1 SUOX SUPT5H SYNPO2 TBC1D13 TCOF1 TMEM106B TMOD1 TNPO2 TOP2B TP53BP1 TPMT U2SURP UAP1 UBA2 UBLCP1

Column: pr5c00740_si_006.xlsx-Cross-Validation-Unnamed_2
Genes (70): ALG5 AMPD2 ANO6 BAG2 C4BPA CHD4 CRTAP CSRP1 DAG1 DDX21 DDX23 DHRS1 DPEP1 DPP4 DTD1 EFHD2 EPB41 ERAP2 FABP4 FAM3C FTO GALK1 GAMT GBF1 GSK3B HAGH HDGFL3 HMGN4 INHBE IPO4 LBP LCMT1 LRP1 MAP2 MFAP5 MRC1 MTA2 MTREX NAT10 NCBP1 NDRG4 NEXN NNMT NSUN2 OGA P3H1 PCM1 PDCD4 PHGDH PPIH PPM1G PTPRS RBBP4 RBM3 RCC2 ROCK2 SCRN2 SLC1A4 SLMAP SRXN1 SSRP1 STMN1 SUOX SUPT5H TMOD1 TNPO2 TOP2B TPMT U2SURP UAP1
